Paper: PMC10248509 (part 1 of 2)
Source: Rummagene, which extracts columns of genes from supplementary tables. Genes are given as human symbols even where the study used another organism, and not in the table's order.

Column: Data_Sheet_6.CSV--Only_Autophagy
Caption: set of three differentially autophagy-related genes were identified: ARNT, CXCR4, and PTEN (Figure 7B; **Supplementary Table S6**)  Click here for additional data file
Genes (73): ARSA ATG10 ATG101 ATG13 ATG14 ATG2A ATG4B ATG4C ATG5 BAG3 BNIP1 CDKN1B CLN3 CTSD CTSL CX3CL1 DAPK2 DIRAS3 DLC1 DNAJB1 EEF2 EEF2K EIF2AK3 EIF4EBP1 ERO1A FKBP1A GAA GAPDH GRID2 HDAC1 HDAC6 HSPA8 HSPB8 IFNG IL24 IRGM ITGA3 ITGA6 MAP1LC3A MAP1LC3C MAPK3 MAPK8IP1 MLST8 MYC NAF1 NCKAP1 NKX2-3 NRG3 PARP1 PEA15 PEX14 PEX3 PIK3R4 PINK1 PRKCD PRKCQ RAB5A RACK1 RB1 RPTOR RUBCN SIRT1 SIRT2 SPHK1 SUPT20H TMEM74 TP53INP2 TSC2 TUSC1 ULK3 VMP1 WDR45 WDR45B

Column: Data_Sheet_6.CSV--Only_GSE66724_DE-Genes
Caption: set of three differentially autophagy-related genes were identified: ARNT, CXCR4, and PTEN (Figure 7B; **Supplementary Table S6**)  Click here for additional data file
Genes (409): A2ML1 AACS ABAT ABCC1 ABHD17B ACAN ACVRL1 ADAM30 ADGRA1 ADGRG2 ADGRG6 ADPRH ADRA2B AIFM3 AJAP1 AKR1C4 ALDH1A3 AMER1 ANKRD13D ANKRD26 ANKUB1 AOC3 APLF APOBEC3B APPL2 AQP11 AQP4 ARHGAP35 ARHGEF25 ARMC6 ASAP3 ATOH8 ATP1A2 ATP6V1B1 ATP9A ATXN7L1 AUH BACE1 BACE2 BAIAP2L1 BEX1 BEX4 BMF BRD1 BRD10 BTBD8 C1QL1 C1QTNF1 C1QTNF6 C1QTNF7 C1orf87 C7 CA1 CABYR CACTIN CADPS2 CAPG CAV2 CBLN3 CBX7 CCDC196 CCDC27 CCDC34 CCDC80 CCDC85B CD1C CD300LG CDH20 CDH4 CDK8 CDKN2C CDYL CEP192 CEP44 CEP83 CIB2 CLBA1 CLK4 CLPX CNBD2 CNGA4 CNTNAP1 COL11A2 COL27A1 COL4A2 COMMD2 CPNE1 CPXM2 CROT CRYBA2 CSNK1G2 CTIF CWH43 CXCL10 CXCL14 CYB561 DAO DCK DIXDC1 DLGAP2 DOCK7 DUSP4 DZIP1L EHD3 ELANE ELK1 ENG EPHB3 ERBIN ERCC4 ETV4 EVC F2RL1 FABP4 FADS2 FAM169A FAM174A FAM219B FANCD2 FASTKD5 FEZF2 FGB FGF22 FGFRL1 FILIP1L FKBP6 FKBP8 FNBP1L FOXG1 FPGS GABBR1 GABRB3 GABRR1 GAL GCAT GFRA2 GFRA3 GHR GLB1L GLT8D2 GPR26 GPR39 GPR45 GPRC5B GPRIN2 GRB7 GRIA4 GRINA GSC2 GSTP1 GUK1 GYPB H2AJ H2BC12L H2BC9 H6PD HAP1 HCFC1R1 HDIP1 HEATR5B HIC1 HLA-DRB4 HLTF HMGCS1 HMX2 HOXA11 HOXB9 HPD HPGD HPS6 HS1BP3 HSPG2 HTR3B IDUA IFNA16 IFNB1 IFT88 IGSF11 IL5 IMPG2 INTS1 IQCF3 IRAK4 IRF2BP1 ITGA11 JRK KCNC3 KCNT1 KIAA1549 KIF16B KIF6 KIRREL1 KLHDC7A KNDC1 LDHC LGI4 LIG4 LLPH LNP1 LOXL1 LOXL2 LPAR5 LPIN3 LRCH1 LRRC1 LRRC2 LRRC20 LTB4R2 LY6K MAFB MAFF MAGEA8 MALT1 MAMDC2 MAN2C1 MAPRE3 MATR3 MBTD1 MC2R ME1 MED12L MFSD2A MGAT4D MID1 MMD MMEL1 MRE11 MS4A3 MUC5B MXRA8 MYL4 MYO7B MYOCD NAT14 NEB NEDD1 NEK4 NEK5 NEK7 NES NEURL4 NHS NID1 NLRP8 NME7 NPHS2 NUDT11 ODAD4 ODF2L OIT3 OLFM2 OPTN OR1F1 OTOS P2RY2 PACRGL PARD3 PATE1 PCSK1N PDCD4 PDZD7 PGGHG PGGT1B PHC3 PHF21B PHLPP2 PIGR PKNOX1 PKP1 PLA2G12B PM20D2 PNLIPRP1 POLA1 PON3 POU4F2 PPP1R17 PRDX6 PROM2 PSG4 PSG6 PSKH2 PSMF1 PTK2 PTPN12 PTPN21 PTPRB PURB PVR PXDN QTGAL RAB11FIP2 RAB3A RALGPS1 RARB RASGRP3 RASSF10 RBM48 RFC5 RFLNB RGS5 RIN2 ROGDI RPGRIP1 RPGRIP1L RPLP2 RPS23 RTN4RL1 RTP1 RWDD3 RXRG SAMD10 SARS2 SC5D SCFD2 SCNN1D SEC14L4 SEC16B SEC22A SEMA6D SERPINE2 SFRP1 SH3TC1 SHD SHISA9 SIM1 SIX2 SLBP SLC12A7 SLC27A6 SLC2A8 SLC30A8 SLC5A4 SLC6A5 SLC71A1 SLC7A3 SLC9A5 SLCO1A2 SLFNL1 SLITRK1 SNAI1 SOHLH1 SPATA31F3 SPIN4 SPZ1 SSBP3 ST6GAL2 STIM2 STXBP2 SV2B SYNDIG1L SYNGAP1 TADA1 TAF1 TAT TDRD5 TET1 TFDP2 THSD7A THY1 TIMP3 TINCR TMEM161B TMEM217 TMEM231 TMEM98 TNFSF9 TNMD TNNT2 TOMM40 TRDMT1 TREML4 TRERF1 TRIM24 TRMT10A TRMT10B TRMT2B TRMT9B TRPC6 TSLIG3B TSPY1 TSTD2 TTC12 TUBA4B TVP23B TWSG1 UMAD1 UNKL UTF1 VIT WDR27 WEE1 WNK2 WNT1 ZBTB1 ZC2HC1C ZNF154 ZNF180 ZNF251 ZNF264 ZNF343 ZNF367 ZNF385C ZNF442 ZNF488 ZNF626 ZNF711 ZNF718 ZNF85 ZNF852

Column: Data_Sheet_6.CSV--Only_GSE22255_DE-Genes
Caption: set of three differentially autophagy-related genes were identified: ARNT, CXCR4, and PTEN (Figure 7B; **Supplementary Table S6**)  Click here for additional data file
Genes (1125): AAGAB ABCA4 ABCB9 ABCG5 ABR ACKR5 ACOT11 ACOT13 ACTR8 ADAM22 ADAMTS12 ADAMTS15 ADAMTSL5 ADAR ADCY3 ADD2 ADH7 ADIG AFAP1L2 AFF2 AFF4 AFP AGTR1 AGXT AHR AIG1 AK7 AK9 AKAP3 ALDH3B2 ALG9 ALOXE3 ALPP AMBN ANGPT4 ANGPTL7 ANKRD31 ANKRD35 ANKRD40 ANKRD53 ANP32A ANTKMT ANTXR1 APBA1 APC2 APCDD1L APEH APLNR APOA1 APOBEC3D APOL5 AQP1 AQP2 AQP5 ARAP2 ARFGAP2 ARHGAP17 ARHGAP25 ARHGAP44 ARHGEF10 ARHGEF26 ARHGEF28 ARHGEF37 ARPC4 ARTN ARVCF ASB11 ASB16 ASB5 ASCL1 ASMT ASPM ATCAY ATF7IP2 ATP12A ATP13A5 ATP2A1 ATP5MC3 ATP5PB ATP6V0A4 AURKC AVPR1A AZIN2 B3GNT6 BAHCC1 BANF1 BANF2 BBOF1 BBS9 BCAP31 BCAR3 BCDIN3D BCORL1 BEND2 BEND3 BEST2 BFAR BHLHE41 BICC1 BICD1 BICRA BIRC7 BLM BLOC1S1 BMAL1 BMP1 BMP7 BPGM BPIFA3 BPIFB2 BPIFC BRME1 BST2 BTBD18 BTN3A2 C11orf24 C12orf43 C1orf174 C2 C20orf203 C2CD2 C2CD4C C3orf52 C5orf34 C5orf46 C6orf118 C6orf52 C9orf50 CA6 CA9 CABP4 CACNA1B CALCA CALML3 CAMK1G CAMK2A CAPN8 CATSPERG CBFA2T3 CBX2 CCDC116 CCDC187 CCDC22 CCDC32 CCDC60 CCDC63 CCDC71 CCDC80 CCKAR CCL23 CCM2 CCNL1 CCT7 CD177 CD2BP2 CD69 CDC20B CDC42EP2 CDH10 CDH22 CDH5 CDH6 CDK15 CDS1 CDX2 CEACAM19 CEMIP2 CEP112 CERS3 CFAP99 CFHR2 CFI CHCT1 CHRM5 CHRNA2 CHRNA4 CHRNE CHST3 CIMAP1A CIMAP1D CKAP2L CKS2 CLCC1 CLDN4 CLEC4C CLNS1A CLU CMKLR1 CNGA1 CNTD1 CNTNAP5 COG7 COG8 COL10A1 COL12A1 COL23A1 COL3A1 COMMD9 COPE COPG2 COQ3 COQ8B CORO1A CPN2 CPT1A CRACD CREBZF CRIM1 CRLS1 CRX CSF1 CSN1S1 CSPG5 CTNNAL1 CTR9 CTRB2 CTSE CTSG CTSL CTU2 CUL2 CUX2 CX3CR1 CXCL2 CXCL5 CXCL8 CYB561D1 CYB5R1 CYP26A1 CYP26B1 CYP2A6 CYP2B6 CYP2U1 CYP39A1 CYP3A4 CYTIP CZIB DAOA DCUN1D2 DDAH2 DDIT4 DDO DDX18 DEFB124 DESI1 DHFR2 DIO2 DIPK1B DIPK2B DLEC1 DLX2 DLX3 DMBX1 DNAAF1 DNAJB13 DNAJC27 DNASE1L3 DNM2 DOCK11 DOLK DPAGT1 DPEP1 DPYSL5 DRICH1 DSN1 DTNA DTNB DTWD2 DUSP23 EBF2 EBPL EDA EDA2R EDC4 EFCAB11 EFHD1 EFHD2 EFNA2 EFNA4 EHD2 EHHADH EHMT2 EIF1 EIF1AD EIF1B EIF3C EIF5 ELF3 ELFN2 ELOA2 EMC3 EMC9 EME2 ENPP3 ENPP7 ENTHD1 ENTR1 EP300 ERC1 ERG28 ERICH6 ERV3-1 ERVFRD-1 ERVW-1 ESRRB ETFDH ETNPPL EVC2 EXOC3L1 EXOSC1 F13A1 FABP3 FABP5 FABP6 FABP7 FAIM2 FAM120C FAM131A FAM135B FAM171B FAM184A FAM20C FAP FAXDC2 FBXL22 FBXO10 FBXO17 FBXO40 FDXR FEN1 FERD3L FGF3 FGFBP1 FGFR2 FGFR4 FILIP1 FIMP1 FLACC1 FLI1 FMO1 FMO3 FMO4 FNBP4 FOXN1 FOXRED1 FRZB FTCD FUNDC1 FXN FXYD3 FYB2 FZD4 G6PC1 GABRA1 GABRQ GAD1 GALNT16 GANAB GAP43 GAREM1 GARIN1B GATA5 GATM GCHFR GDF5 GFRA1 GFRA4 GGACT GGT1 GH1 GINS3 GJB4 GJC1 GLIPR1L1 GLP1R GLRX3 GNA11 GNB3 GNG12 GOLGA6A GOLT1A GOLT1B GPATCH11 GPD1 GPHA2 GPLD1 GPM6B GPN2 GPR101 GPR82 GPR85 GPX2 GRHL3 GRIN1 GRIN2C GRM1 GRM8 GSTA1 GSTT4 GXYLT1 H2AC25 H2AX H2BC14 HAAO HABP2 HACD1 HASPIN HDGFL1 HEATR3 HHIPL2 HIPK4 HMGCLL1 HMHB1 HNRNPA1 HOXB6 HOXD1 HS3ST5 HSD17B2 HSD17B7 HSPB7 HTR5A ICAM4 IDNK IER2 IER5L IFI16 IFI35 IFNL2 IFT46 IGFN1 IL10RB IL17RC IL17RD IL1B IL22 IL2RA IL38 IL6R ILF3 INPP1 IPO8 IRF4 IRF6 IRF9 ISY1 ITGA8 ITGAL ITGAX ITGB1BP1 ITGB8 ITIH4 ITPRID1 IZUMO1 JAKMIP3 JCHAIN JRKL JUN JUNB KASH5 KBTBD6 KCNC4 KCND3 KCNK15 KCNK9 KCNMB1 KCNQ2 KCNS1 KCTD2 KCTD6 KDELR3 KDM1A KIAA1755 KIF12 KIF2B KITLG KLC3 KLF10 KLF15 KLF17 KLF4 KLHL17 KLK10 KLK3 KMO KRT19 KRT3 KRT71 KRT79 KRT80 KRT85 KRTAP1-3 KRTAP10-11 KRTAP13-1 KRTAP19-3 KRTAP3-2 KRTAP4-12 KRTAP4-2 KY L1CAM L3MBTL1 LAIR1 LAMA4 LAMC3 LBP LCA5 LCMT2 LCN12 LCN6 LDAF1 LDHD LDLRAD4 LENEP LGALS13 LGALS4 LGI3 LHX3 LIFR LILRA4 LIMD1 LINGO3 LMNA LMO1 LMO3 LMO4 LMX1B LOC100129098 LONP1 LRP2 LRP8 LRRC10B LRRN2 LRRN4 LRRTM1 LSMEM2 LUZP2 LY6H LYPD1 LYPD6 M6PR MACO1 MAEL MAG MAGEA12 MAGEA6 MAJIN MAOB MAP3K11 MAPK6 MAPK8IP2 MAS1 MASP1 MASP2 MAT1A MATN1 MAVS MB MBD3L2 MBLAC1 MCCC2 MCHR1 MCHR2 MCM3 MCPH1 MECOM MESP1 METTL3 METTL8 MEX3B MFAP3L MGAT3 MGAT5B MICOS10 MICOS13 MIPOL1 MISP MKX MLEC MLF1 MMP28 MOB3B MOCS1 MOV10L1 MPL MPP3 MPV17L MRPL27 MRPL33 MRPL58 MRPS10 MRPS11 MRPS26 MRPS28 MS4A5 MSANTD3 MTHFR MTIF2 MTRES1 MTRFR MTTP MUC5AC MUC8 MXI1 MYH13 MYH14 MYO15A MYO1A MYO3B MYOZ3 MYPN MYT1 MZB1 NAAA NACAD NANP NAPEPLD NARF NATD1 NCBP2 NCK2 NDUFA13 NDUFAF4 NDUFB7 NDUFS7 NDUFV1 NEK11 NEK3 NEK8 NEUROD6 NHLRC3 NIPA1 NIPAL4 NKX3-1 NLE1 NLGN1 NLRP13 NOL10 NOM1 NONO NOX4 NOXRED1 NPAS4 NPBWR2 NPC1L1 NPPB NPSA NR0B1 NR1I2 NR2E1 NR4A1 NRAP NRXN3 NTN1 NTN5 NTNG2 NUDCD3 NUDT4 NUP210L OBP2B OBSL1 OCEL1 ODF2 OOEP OOSP2 OPALIN OPN3 OPRPN OR10J1 OR1I1 OR1J4 OR51B4 OR51I2 ORC6 OTUB2 OTUD1 OXER1 P4HA2 PACS2 PANX2 PARP12 PAX1 PCDH1 PCDHAC2 PCDHB9 PCDHGA9 PCGF5 PCID2 PCYT1B PDCD11 PDCD2L PDE12 PDE3A PDHA2 PDK4 PDLIM3 PDLIM4 PDSS2 PER3 PEX12 PGAM2 PGBDF PHB1 PHLPP1 PHYHIPL PIANP PIGB PIGU PKNOX2 PLA2G4D PLAAT5 PLAC1 PLCXD2 PLCZ1 PLEKHA8 PLEKHG5 PLK5 PLPPR3 PLXDC1 PLXNA2 PLXNB3 PMVK PNMA8B PNPT1 PNRC1 POLR1A POLR2A POLR2B POLR3G POU2AF3 PPIE PPOX PPP1CA PPP1R3E PPP1R3F PPY PRADC1 PRICKLE2 PRIMA1 PRIMPOL PRKAG1 PRMT6 PRNP PROCA1 PRRT3 PRX PSMB10 PSMB8 PSMD11 PSORS1C2 PTH2 PTHLH PTPN4 PTPRF PTPRG PTPRT PUM1 PURG PUS7L PWWP2B PYCR1 PYGB QRICH2 QTRT2 RAB26 RAB28 RAB3IL1 RAB6B RAB8A RAD1 RAI1 RASGEF1C RASL11A RBM10 RBM12B RBP1 RDH16 REEP1 RENBP RET REV1 RGR RGS1 RHAG RHO RIMS3 RND2 RNF11 RNF128 RNF145 RNF17 RNF170 RNF181 RNF39 RNFT1 ROS1 RPH3AL RPL10A RPL37A RPL39L RPL7 RPP14 RPP25 RPS9 RPTN RRP8 RSAD2 RSPH6A RSRP1 RTEL1 RTL8A RUNDC3A RWDD1 RXYLT1 RYR1 SAMD15 SAMD5 SAXO4 SCAMP5 SCARA5 SCGB2A2 SCGN SCIN SCN10A SCN2A SCN3B SCN8A SDAD1 SEC23A SEL1L2 SELENOH SEMA3A SEMA4G SERHL2 SERPINH1 SEZ6L2 SFXN4 SH2D4A SHANK3 SHB SHE SIAH2 SLAMF9 SLC10A1 SLC10A7 SLC12A5 SLC13A3 SLC13A4 SLC18A3 SLC22A5 SLC22A7 SLC22A8 SLC22A9 SLC23A3 SLC25A15 SLC25A47 SLC25A53 SLC26A2 SLC27A3 SLC28A1 SLC2A1 SLC39A5 SLC45A2 SLC52A2 SLC52A3 SLC5A11 SLC66A3 SLC6A13 SLC6A19 SLC7A2 SLC8A3 SLC9A2 SLITRK2 SMAD5 SMAD9 SMARCAL1 SMC2 SMIM24 SMIM29 SMOC1 SMPDL3B SNAPC3 SNRPD3 SNU13 SNX17 SOHLH2 SOST SOWAHA SOX1 SOX10 SOX2 SP140L SPACA7 SPAM1 SPART SPATA31E1 SPATA32 SPATA6L SPATS1 SPDEF SPEF1 SPMAP2 SPRR1A SPRR2B SREBF2 SRFBP1 SRR SRRM4 SRSF10 SRSF3 SRY SSR3 SST SSX2B ST18 STAP2 STIP1 STX2 SUGP1 SUPT16H SVOP SWAP70 SYCE1L SYDE1 SYNDIG1 SYPL2 SYT12 SYT15 SYT5 SYT7 TACR3 TACSTD2 TAF12 TAF1B TAL1 TAS2R10 TBATA TBP TBR1 TBX22 TBXA2R TCEAL3 TCF21 TCF4 TECTA TECTB TEKT1 TENM3 TESC TEX15 TFCP2L1 TFDP3 TFF2 TFIP11 TFPI TGDS TGM3 THAP2 THAP6 THBS4 THNSL2 THOC2 THRSP TIPRL TMA7 TMCC2 TMCO5A TMCO6 TMED3 TMEM101 TMEM107 TMEM115 TMEM177 TMEM200B TMEM218 TMEM225 TMEM232 TMEM238L TMEM256 TMEM26 TMEM37 TMEM38B TMEM41A TMEM52 TMEM63C TMTC4 TMX2 TNFRSF12A TNK1 TNNC1 TNP1 TNP2 TOLLIP TOM1L1 TOX3 TP53RK TPD52L1 TPD52L3 TPM4 TRAF3 TRAM1L1 TRAM2 TRAPPC2 TRIM10 TRIM15 TRIM2 TRIM36 TRIM46 TRIM67 TRIP6 TRNT1 TRPC3 TRPV5 TSC22D4 TSHB TSKU TSNAXIP1 TSPAN33 TSPEAR TSSK4 TTC21A TTLL13 TTLL9 TUBGCP4 TUBGCP6 TXNDC15 TXNDC17 TXNDC2 TXNRD1 TYR UBE2U UBFD1 UBL7 UBQLNL UCP1 UFL1 UNC5D UPK1A UQCR11 USO1 USP12 USP14 USP16 USP21 USP29 USP40 USP45 USPL1 UTP11 VAX2 VDAC1 VEPH1 VIL1 VN1R3 VPS11 VPS25 VPS35L VPS45 VWA1 VWCE WDHD1 WDR87 WDSUB1 WFDC2 WFDC6 WNT10B WNT11 WNT9B WSCD2 XAGE2 YBX2 YBX3 YEATS2 YES1 YWHAE ZBTB40 ZC3H10 ZC3H7A ZCCHC12 ZCRB1 ZDHHC22 ZDHHC23 ZDHHC24 ZFHX4 ZFP37 ZKSCAN8 ZMYM4 ZNF16 ZNF211 ZNF222 ZNF234 ZNF236 ZNF280A ZNF280C ZNF3 ZNF302 ZNF304 ZNF324B ZNF396 ZNF416 ZNF417 ZNF426 ZNF471 ZNF486 ZNF493 ZNF529 ZNF530 ZNF547 ZNF576 ZNF621 ZNF628 ZNF677 ZNF701 ZNF738 ZNF75A ZNF75D ZNF763 ZNF780A ZNF780B ZNF786 ZNF823 ZNF862 ZNHIT1 ZPBP ZSCAN5A ZSWIM2 ZWILCH

Column: Data_Sheet_6.CSV--Autophagy_AND_GSE58294_DE-genes_NOT_GSE66724_DE-Genes_NOT_GSE22255_DE-Genes
Caption: set of three differentially autophagy-related genes were identified: ARNT, CXCR4, and PTEN (Figure 7B; **Supplementary Table S6**)  Click here for additional data file
Genes (97): AMBRA1 APOL1 ARSB ATF6 ATG3 ATG4A ATG4D ATG7 ATG9A ATG9B ATIC BAG1 BAX BCL2 BCL2L1 BID BIRC5 BIRC6 CAMKK2 CANX CAPN1 CAPN10 CAPN2 CAPNS1 CASP1 CASP4 CASP8 CCR2 CD46 CDKN2A CHMP2B CHMP4B DAPK1 DDIT3 DNAJB9 DRAM1 EDEM1 EIF2AK2 EIF4G1 ERBB2 ERN1 FADD FKBP1B GABARAP GABARAPL1 GABARAPL2 GNAI3 HGS HIF1A HSP90AB1 HSPA5 IKBKB ITPR1 KIF5B LAMP2 MAPK8 MAPK9 MTMR14 NBR1 NFE2L2 NFKB1 NLRC4 NPC1 NRG1 P4HB PELP1 PRKAB1 PRKAR1A PRKN PTK6 RAB11A RAB24 RAB33B RAB7A RAC1 RB1CC1 RELA RGS19 SERPINA1 SESN2 SH3GLB1 SPNS1 SQSTM1 ST13 STK11 TBK1 TNFSF10 TSC1 ULK1 USP10 UVRAG VAMP3 VAMP7 VEGFA WDFY3 WIPI1 ZFYVE1

Column: Data_Sheet_6.CSV--Autophagy_AND_GSE22255_DE-Genes_NOT_GSE58294_DE-genes_NOT_GSE66724_DE-Genes
Caption: set of three differentially autophagy-related genes were identified: ARNT, CXCR4, and PTEN (Figure 7B; **Supplementary Table S6**)  Click here for additional data file
Genes (14): ATF4 BNIP3L CASP3 CDKN1A EGFR FOS FOXO1 GOPC GRID1 ITGB4 MAP1LC3B MTOR NRG2 TP73

Column: Data_Sheet_6.CSV--GSE58294_DE-genes_AND_GSE66724_DE-Genes_NOT_Autophagy_NOT_GSE22255_DE-Genes
Caption: set of three differentially autophagy-related genes were identified: ARNT, CXCR4, and PTEN (Figure 7B; **Supplementary Table S6**)  Click here for additional data file
Genes (430): ABCC9 ABTB3 ACOX3 ACVR1B ADH5 ADISSP AGFG2 AHCTF1 AHDC1 AIF1 AKAP8L AKIRIN2 AKTIP ALB AMPD3 ANGPT1 ANKRD10 ANO4 AP1M1 APEX2 APOL6 ARF6 ARL6IP1 ARPP19 ARSD ATF7 ATP2A2 ATP2C1 AZIN1 BAGE BBX BCL2L14 BCR BKGD BLTP1 BRD8 BRWD1 BUB1 CACNG8 CALD1 CAND1 CAP2 CAPN7 CATSPERT CCAR2 CCDC61 CCHCR1 CCNA2 CCND3 CCNG2 CD6 CD80 CDH11 CDK1 CDK13 CDKN2D CEP89 CFAP65 CGAS CHAC1 CHD2 CHPT1 CIZ1 CKAP2 CLCA2 CLCN3 CLDN23 CLPB CLXN CNDP1 CRACDL CREBRF CT55 CTBP1 CUL5 CXADR CXCL12 CYB5B CYTH3 DCAKD DDX17 DDX20 DDX49 DEPDC1 DIP2B DIS3 DLGAP4 DNAJC9 DPF2 DPP8 DPYD DRC11 DUSP3 DYRK1B EFHC1 EGLN1 EML4 EPHA7 ETNK1 EVI5L EXOC6 FAM162A FAM185A FAM217B FAM76B FARP1 FARSB FBP1 FBXO33 FCRL3 FCRL4 FCRL5 FERMT2 FGFR1OP2 FOXP3 FRA10AC1 FRAT1 FZR1 GCLM GET1 GLS GPD2 GPM6A GPR137 GPR157 GPR27 GRAMD1C GRB2 GTF2A2 GUCA1C GUCY1A2 HAPSTR1 HAVCR2 HDAC9 HEBP2 HECTD4 HELLS HLCS HOXD10 HSD17B1 HSD17B12 HSPA13 IBA57 IFNGR1 INF2 INSR IRAG2 IRF5 IRGQ IRS2 ITCH ITFG1 ITPKB ITSN1 JDP2 KATNAL1 KDM4B KDM4C KIAA0825 KIF23 KIF25 KIF4A KIZ KL KLF7 KLHL29 KMT2A KPNA1 KRIT1 KYNU LASP1NB LCP2 LIG3 LIMCH1 LIN37 LIN7A LMAN1 LNPEP LOC389831 LRP1 LRRC28 LRRC37A3 LRRFIP1 LSM14A LYPLAL1 MACROD2 MAGEB4 MAML2 MAP3K20 MAP3K6 MAPK15 MAU2 MCM7 MCTP2 MED17 MEF2A MFN1 MGAT4A MMUT MNT MRPS25 MSI2 MTA1 MTFMT MTMR1 MYOZ2 NANS NCLN NDE1 NDRG2 NEDD4L NET1 NF2 NHERF1 NODAL NPAS3 NRDE2 NRF1 NRROS NRXN2 NSD3 NSUN3 NSUN4 NUP98 NXPE3 OGFOD3 OLFML3 OPRM1 OR2H1 ORC2 OSBP2 OSGIN2 OTUD7B P2RY10 PABIR2 PAX8 PCBD2 PCGF3 PCM1 PCMTD2 PCSK2 PDE5A PDE7A PDGFB PDK3 PDS5A PDS5B PELI1 PELI2 PHKG1 PID1 PITPNC1 PLD3 PNKP POLR3D PPCDC PPP2R5E PPP3CC PRUNE1 PRUNE2 PTAR1 PTGER3 PTGR3 PTPMT1 PYGO2 QTMAN R3HDM1 RAB11FIP4 RAB2A RASAL2 RASL11B RASSF3 RBBP6 RBM22 RBM39 RBMS1 RBSN RCOR3 RDX RECK REL REPS2 RFX1 RGMA RGS12 RHOBTB3 RIMKLB RIOX2 RIT1 RLIM RNF125 RNMT RO60 RORC RPA1 RPRD1A RPS15 RTN4IP1 RUNX2 RXFP2 RYBP SAFB SALL3 SAP30 SCYL2 SCYL3 SEC62 SEMA4F SEMA6C SERAC1 SGCD SGSM3 SHANK2 SIPA1L2 SKIL SLA2 SLC16A1 SLC19A1 SLC1A3 SLC25A12 SLC29A3 SLC2A5 SLC35E1 SLC44A1 SLC45A3 SLC45A4 SLC60A1 SLITRK4 SMAD2 SMARCA2 SMIM10L1 SNPH SOBP SOS1 SP3 SPAG9 SPATA24 SPATC1L SPHK2 SPRR1B SPRYD7 SPX SRPK2 SRRM5 SRRT SRSF5 ST14 ST8SIA4 STAB1 STAG1 STK17B STK35 STK4 STRN STX17 STYXL1 SYNGR1 TACC1 TAF5 TBC1D24 TLK1 TMCC3 TMED4 TMEM97 TMLHE TNFRSF4 TNKS TNPO1 TOR1AIP2 TPST2 TRIM3 TRIM50 TRIM6 TRMT61A TRPM1 TSGA10 TSHZ3 TST TTC28 TTN TTPA TTYH2 TUBA4A TUT1 U2AF1 UBE2B UBE2G1 UBE2I UBE2J1 UBE3D UBXN2B UGT3A1 UNC119B USP2 USP32 USP48 UTP18 VCPKMT VMO1 VPS37C WARS1 WDR48 WDR55 WLS XIAP XPNPEP3 YBX1 YIPF4 ZBTB22 ZFAND2A ZFP42 ZFR ZFTA ZMYM6 ZMYND15 ZNF117 ZNF143 ZNF208 ZNF333 ZNF335 ZNF395 ZNF526 ZNF551 ZNF596 ZNF616 ZNF618 ZNF703 ZNF805 ZNF839 ZYG11B

Column: Data_Sheet_6.CSV--GSE58294_DE-genes_AND_GSE22255_DE-Genes_NOT_Autophagy_NOT_GSE66724_DE-Genes
Caption: set of three differentially autophagy-related genes were identified: ARNT, CXCR4, and PTEN (Figure 7B; **Supplementary Table S6**)  Click here for additional data file
Genes (1356): AARS2 AASDH ABCB5 ABCB8 ABCF2 ABCF3 ABHD18 ABHD2 ABHD6 ABI2 ABRAXAS2 ACAA2 ACACB ACKR3 ACOX1 ACRV1 ACSF3 ACSL3 ACSL4 ACTB ACTN2 ACTR2 ADAD1 ADAM7 ADAMTS9 ADAP2 ADCYAP1R1 ADGRV1 ADH1A AGBL3 AGGF1 AGO4 AHNAK AIM2 AIP AK2 AKAP10 AKAP13 AKR1C1 AKR7A2 ALG6 ANAPC5 ANAPC7 ANK1 ANK3 ANKH ANKIB1 ANKRD11 ANKRD44 ANKRD50 ANKRD9 ANTXR2 ANXA9 AOPEP AP1S2 APBB1IP APBB2 APLP2 APPBP2 AQR ARAP1 AREL1 ARHGAP27 ARHGAP30 ARHGEF12 ARHGEF39 ARHGEF9 ARID2 ARL6IP5 ARMC9 ARMCX6 ARPC1A ARPC2 ARV1 ASPA ATAT1 ATF3 ATF6B ATF7IP ATMIN ATN1 ATP11B ATP5PD ATP6V1A ATP6V1D ATP6V1G3 ATRNL1 ATXN3 ATXN7L3B AVL9 AZI2 B3GALT4 BARD1 BBS4 BCAP29 BCCIP BCL10 BCL11A BCL2L11 BCL2L13 BCL2L15 BLTP2 BMP15 BMP5 BMP8B BMPR1B BMPR2 BMX BORCS7 BRD2 BRD4 BRD7 BRPF1 BRWD3 BTF3L4 BTG2 BTN3A1 BTNL3 BTRC C16orf95 C1orf50 C1orf56 C2orf68 C3orf38 C5orf63 C9orf78 CA12 CALHM4 CALHM5 CALU CAMTA1 CAPN13 CAPN5 CARS1 CARS2 CASP2 CASTOR1 CBFA2T2 CBR4 CCDC125 CCDC13 CCDC142 CCDC150 CCDC157 CCDC171 CCDC174 CCDC50 CCDC57 CCDC90B CCM2L CCNT2 CD109 CD300A CD48 CDC42SE1 CDC73 CDK10 CDK2 CDKL3 CECR2 CELF1 CELF2 CELSR1 CENPB CEP126 CEP164 CEP43 CEP63 CEPT1 CERS6 CERT1 CES2 CFAP251 CFAP298 CFAP61 CFAP69 CFAP73 CFL1 CFTR CGA CHD6 CHD7 CHD9 CHDH CHST11 CHTOP CIAPIN1 CIB3 CIRBP CLASP2 CLCN5 CLDN18 CLEC2B CLEC4M CLIP4 CLN5 CLN6 CLNK CLPTM1L CLTC CMAS CMBL CNBD1 CNOT11 CNOT7 CNPY2 CNTN4 COA3 COG1 COG4 COL1A2 COL4A5 COLGALT1 COMMD4 COP1 COPA COPG1 COQ8A CORO1B COTL1 COX15 COX5B COX8A CPEB2 CREB1 CRISPLD2 CRK CRTAP CRTC3 CSE1L CSK CSMD1 CSNK1A1 CSNK1G1 CSNK2A1 CSRNP3 CSTF1 CSTF3 CTDSPL CWF19L2 CYB561D2 CYBA CYBB CYP2C9 CYP4F2 CYRIA CYRIB CYTH4 DAGLB DAZAP2 DBT DCAF1 DCAF13 DCAF15 DCAF5 DCAF7 DCBLD2 DCD DCLRE1B DCLRE1C DCTN5 DCUN1D5 DDOST DDR2 DDX3X DDX51 DEDD DENND5B DENND6B DGKE DGUOK DHDDS DHRSX DHTKD1 DHX35 DHX36 DIDO1 DIP2C DLG3 DLX6 DMRT2 DMRTA1 DMXL1 DNAAF10 DNAH1 DNAH12 DNAI7 DNAJA4 DNAJB12 DNAJC1 DNAJC14 DNAJC15 DNAJC16 DNAJC17 DNPH1 DOCK1 DOP1B DPEP3 DPY19L3 DRAP1 DRC9 DSTYK DTWD1 DTX3L DUS2 DUSP1 DUSP18 DYNC1I2 EEIG1 EFCAB13 EFCAB14 EFCC1 EFNA5 EIF2B4 EIF2S2 EIF2S3 EIF3G EIF4E2 EIF4EBP2 EIF4ENIF1 EIF5A EIF5B ELAC1 ELAVL4 ELF1 ELF2 ELL2 ELMO2 ELP4 EMC1 EMC8 EME1 EMG1 EMP1 EMP3 EMX1 ENPP1 EPB41L4B EPM2AIP1 EPOR ERBB4 ERGIC2 ERGIC3 ERICH1 ERLIN2 ETV5 ETV6 EWSR1 EXOC3 EXOC7 EYA3 FAABTP FAM114A2 FAM217A FAM47A FAM53B FANCA FANCF FANCI FARSA FBN1 FBN3 FBXL12 FBXL13 FBXL20 FBXL4 FBXO22 FBXO3 FBXO45 FDFT1 FERMT1 FEZ2 FH FHAD1 FHDC1 FKBP15 FLAD1 FLRT3 FMN2 FMO2 FNTB FOSL2 FREM1 FRMD8 FRRS1L FTH1 FUS FUT9 FYN FYRD1 G0S2 G2E3 G3BP1 GABPB1 GABRB2 GADD45B GALNS GALNT2 GALNTL5 GALT GAPVD1 GARIN3 GATA1 GATB GATC GATD3 GBE1 GBP6 GGA1 GGPS1 GH2 GJB3 GLDN GLE1 GLG1 GLYR1 GM2A GMEB1 GNB1 GNG4 GNGT2 GOLGA2 GOLGA3 GOSR2 GPAA1 GPBP1L1 GPKOW GPR78 GRIK2 GRK2 GSN GTF2F1 GTF3A GTPBP4 GTSE1 GYPA GYPC H1-7 HAUS7 HAX1 HBS1L HCAR1 HDAC4 HDAC8 HDGFL3 HDLBP HEMK2 HEXA HGD HGF HIBADH HIBCH HIF1AN HIKESHI HILPDA HIP1 HIPK2 HIVEP2 HJURP HLA-DOA HM13 HMG20B HMGCR HMGXB3 HMMR HNRNPAB HNRNPD HPS4 HS3ST4 HSD17B4 HTATIP2 HTR2A HTRA3 HUWE1 ICAM2 ICMT IDE IDH3A IER3 IER5 IFI27L1 IFI27L2 IFNAR1 IFT27 IFT56 IGF1 IGF2R IGH IHH IL17RA IL2 ING3 INIP INO80C INO80D INPP5B INPP5F INTS3 INTS6 INTS7 INTS9 IQCH IQSEC2 IQSEC3 ISCA1 ISM1 ITGB5 ITIH5 ITM2C IVD IWS1 JPT1 JUND KANSL1L KANSL3 KAT2B KAZN KBTBD7 KCNB1 KCNH5 KCNJ5 KCNS2 KCTD10 KDELR1 KDELR2 KDM3B KDM5B KIAA0319L KIAA0930 KIAA2013 KIDINS220 KIF1B KIF3C KIF5C KIFAP3 KIN KLHDC10 KLHDC3 KLHDC9 KLHL11 KLHL8 KLK13 KLK2 KMT2D KMT5B KNOP1 KPNA6 KPNB1 KRAS KRCC1 KREMEN1 KRT78 KSR1 LARP4B LARP6 LEP LGALS14 LHX9 LMAN2 LMBR1 LMO7 LNPK LONRF1 LONRF3 LPCAT3 LRATD1 LRCH3 LRG1 LRRC17 LRRC37A2 LRRC41 LRRK1 LSAMP LSM4 LSM5 LSMEM1 LTBP2 LZIC LZTFL1 LZTS1 LZTS2 MACF1 MACROH2A1 MADCAM1 MAGI1 MAGIX MAMLD1 MANBAL MAP2 MAP3K7 MAP4K5 MAPK12 MAPT MARK3 MAST4 MAT2A MAX MBNL1 MBNL3 MBOAT2 MCM4 MDH2 MED12 MED14 MED20 MED28 MED8 MEDAG MESD METTL26 METTL9 MFF MFGE8 MFSD11 MGAT4B MICAL3 MIEF1 MINDY2 MIS18A MISFA MKLN1 MKNK1 MLX MLXIP MMAA MMP14 MMP16 MOBP MON1B MPDU1 MPZL1 MPZL3 MR1 MROH2A MRPL17 MRPL30 MRPL35 MRPL38 MRPL44 MRPL52 MRPS12 MRPS14 MRPS16 MRPS30 MRPS31 MRS2 MRTFB MSANTD4 MSL3 MTCH2 MTDH MTF2 MTG2 MTHFD2L MTMR4 MTMR9 MTRF1L MTUS2 MUC1 MUC20 MYF6 MYH11 MYLK3 MYNN MYO19 N4BP2L1 NAA38 NAB1 NADK NADK2 NAIF1 NAP1L4 NCAM1 NCBP3 NCKAP1L NCOA3 NCOR1 NCS1 NDUFA2 NDUFA9 NDUFAF1 NDUFB8 NDUFS1 NDUFS3 NDUFS6 NECAP2 NECTIN1 NEIL3 NEK9 NEMF NENF NFATC3 NFIB NFIX NFKBIA NFKBIZ NFX1 NFYC NGRN NIBAN3 NIFK NKAPD1 NKTR NKX6-3 NLGN3 NLN NLRP14 NLRP3 NME6 NMNAT1 NMNAT2 NMT1 NNT NOC2L NOL3 NOS1 NOS1AP NOVA2 NPAS2 NPEPPS NPHP1 NPL NPNT NR4A2 NR6A1 NRDC NSD1 NSD2 NSDHL NSFL1C NSG2 NTHL1 NTRK3 NUDC NUDT3 NUMB NUP210 NUP214 NUP93 NXPH3 OAS1 OGFOD2 OGT ONECUT2 OPA1 OR10A5 OR10H3 OR51E1 OR5P2 ORMDL2 OSER1 OSGEP OSM OXR1 P2RX7 PAFAH2 PAK2 PAM16 PAPPA PAQR6 PARD6G PARP8 PCCB PCDHB11 PCDHB6 PCDHGC3 PCNX4 PDCD6IP PDE11A PDE4A PDE4DIP PDE8B PDGFRA PDHA1 PDIA4 PDIA6 PDLIM5 PDZD2 PEAK1 PECAM1 PERP PFKFB2 PFKP PGLS PHF11 PHF20L1 PHIP PHKA2 PHKB PHKG2 PHRF1 PHTF2 PIGG PIGL PIGV PIK3C2A PIK3CD PIK3CG PITPNA PKD1L1 PKMYT1 PKN2 PLAC8 PLAC9 PLCE1 PLCL2 PLEKHM3 PLPBP PLXNA4 PMS1 PNISR POFUT1 POFUT2 POFUT4 POLK POLR1C POLR1H POU2F2 PPARA PPDPFL PPEF1 PPFIBP1 PPHLN1 PPIL2 PPP1R12C PPP1R3D PPP2R2A PPP2R2D PPP2R3B PPP3R2 PPP4C PPP4R2 PPP6R3 PRAMEF11 PRDM2 PRDM5 PRDX2 PRDX4 PREP PRKAG2 PRKAR2A PRKCA PRKCB PRKCI PRKD3 PRL PRMT5 PROX1 PRP4K PRPF4 PRPF40A PRR14L PRR15L PRSS33 PSD3 PSENEN PSG1 PSG5 PSMA5 PSMA7 PSMB2 PSMB5 PSMC2 PSMD1 PSMD10 PSMD2 PSMD4 PSMD5 PSMD9 PSME3IP1 PSMG4 PSPC1 PTCD3 PTGIS PTGS2 PTMA PTN PTP4A1 PTPN18 PTPRC PTPRE PTPRJ PXK PYCARD PYM1 RAB14 RAB5B RABAC1 RAD21L1 RAD51B RAD52 RALGAPA2 RAP1A RAP1GDS1 RAP2A RBBP4 RBBP5 RBL1 RBM14 RBM18 RBM25 RBM5 RBM8A RBMS3 RBPJ RCE1 RDH10 REEP4 REPS1 RFX2 RFX3 RGCC RHOJ RHOQ RIGI RIPOR1 RNASEH2C RNF103 RNF13 RNF130 RNF150 RNF187 RNF207 RNF213 RNF25 RNF41 RNF8 RNLS RNPC3 ROBO2 ROMO1 RP2 RPA2 RPL10L RPN1 RPN2 RPS27 RPS27A RPS27L RRBP1 RREB1 RRP12 RSBN1L RSPH3 RSU1 RTF1 RTKN2 RUBCN RUBCNL RUFY2 RUFY3 RUVBL2 S100PBP SAFB2 SAMD4B SAMD8 SAMHD1 SAMM50 SAMSN1 SANBR SAP30L SARAF SCAF11 SCAMP2 SCAMP3 SCARB2 SCFD1 SCGB2B2 SCMH1 SCRN1 SDHC SDR42E1 SEC14L2 SEC63 SEL1L SEL1L3 SELENOS SELPLG SEMA4A SEMA6B SEMG1 SENP1 SENP5 SENP8 SERPINB13 SERPINB8 SERTAD2 SESTD1 SETD5 SETDB1 SF3B1 SFTPB SH2D3C SHMT2 SHROOM1 SHROOM3 SIGLEC7 SIKE1 SIPA1L1 SIRPB1 SKIC3 SKIC8 SLA SLAMF1 SLC16A10 SLC17A4 SLC18A2 SLC1A7 SLC22A1 SLC24A2 SLC25A13 SLC25A20 SLC25A46 SLC2A11 SLC30A6 SLC35B4 SLC35D2 SLC35H1 SLC38A7 SLC39A9 SLC46A1 SLC46A3 SLC60A2 SLC61A1 SLC66A1 SLC6A17 SLC6A2 SLC7A11 SLC8A1 SLC9A6 SLC9D1 SLF2 SLFN5 SLIRP SLX4IP SMAD4 SMARCA4 SMARCE1 SMG8 SMIM31 SMIM7 SMS SMU1 SMUG1 SNAP23 SNAP29 SNRNP40 SNRPD1 SNX13 SNX19 SNX2 SNX20 SNX22 SNX25 SNX29 SNX32 SOAT1 SOCS3 SOX11 SOX6 SP1 SP110 SPATA16 SPCS3 SPDYE2 SPG11 SPIRE1 SPIRE2 SPOCK3 SPPL3 SPRED2 SPTLC2 SRA1 SRC SRCAP SREK1 SREK1IP1 SRGAP1 SRGN SRPRB SRSF1 SRSF7 SRSF8 SSH2 SSR1 SSTR2 SSU72 ST3GAL3 STARD7 STK25 STK38L STON2 STOX2 STT3A STX16 STX3 STX4 SUDS3 SUGP2 SULT1C2 SUOX SUPT20H SURF1 SUZ12 SVEP1 SYCE2 SYK SYMPK SYN1 SYNCRIP SYNPO SYNPO2 SYNRG TACR1 TADA2A TAF9B TANGO2 TANK TARBP2 TAX1BP1 TBC1D1 TBC1D28 TBCB TBCK TBL1X TBX1 TBX5 TBX6 TCAIM TCERG1L TCF20 TCF25 TCF3 TDRD3 TEFM TENT5A TEP1 TES TEX11 TFAM TFAP2B TFDP1 TFE3 THOC5 THPO TIMM17B TINF2 TLCD5 TLN1 TM6SF2 TM7SF3 TM9SF3 TM9SF4 TMBIM4 TMBIM6 TMCC1 TMCO1 TMED5 TMEM120A TMEM151B TMEM182 TMEM208 TMEM245 TMEM260 TMEM39A TMOD2 TMOD3 TMT1A TNFAIP3 TNFRSF17 TNFSF14 TNFSF18 TNFSF8 TNNI3K TNPO2 TNPO3 TOM1L2 TOMM22 TOR1AIP1 TOR2A TP53I11 TP53TG5 TPCN2 TPK1 TPM2 TPM3 TPMT TPP1 TPP2 TPRN TRABD2B TRAF5 TRAPPC10 TRIB1 TRIM13 TRIM21 TRIM25 TRIM38 TRIM61 TRMT13 TRMT1L TRMT44 TSC22D2 TSLIG1 TSLIG3A TSPAN31 TSR1 TSR3 TTBK2 TTC17 TTC5 TTC7A TTC9C TTLL12 TUBD1 TUSC2 TUT4 TUT7 TXLNA TXN2 UBA1 UBA6 UBASH3B UBE2E3 UBE2G2 UBE2H UBE2L3 UBE2W UBE4B UBQLN1 UBQLN2 UBR2 UBR4 UBR7 UBTF UGGT1 UGT2B15 UNC13C UNC5C UQCC3 UQCR10 USP37 USP4 UTP25 UVSSA VAMP5 VANGL1 VAPA VASH1 VAV2 VKORC1 VMP1 VPS29 VPS35 VPS41 VPS8 VRK2 VRK3 VWA3A VWA3B WASHC3 WASL WBP1L WDFY1 WDR26 WDR36 WDR41 WDR53 WDR59 WDR62 WDR64 WDR72 WDR73 WIPF3 WNK1 WNK3 WNT5B WNT6 WRAP73 WSB1 XAF1 XDH XKR6 XRCC5 YIF1A YIPF1 YIPF2 YME1L1 YOD1 YPEL3 YTHDF2 ZBED8L ZBP1 ZBTB10 ZBTB3 ZBTB44 ZBTB46 ZBTB7A ZC3H12C ZC3H13 ZDHHC14 ZDHHC2 ZFAND5 ZFP36 ZFP36L2 ZFTRAF1 ZFYVE16 ZKSCAN1 ZKSCAN3 ZKSCAN5 ZMAT2 ZMIZ1 ZNF10 ZNF106 ZNF12 ZNF148 ZNF160 ZNF197 ZNF207 ZNF22 ZNF226 ZNF230 ZNF322 ZNF345 ZNF358 ZNF385D ZNF420 ZNF440 ZNF445 ZNF469 ZNF474 ZNF500 ZNF507 ZNF518A ZNF552 ZNF555 ZNF587 ZNF655 ZNF665 ZNF689 ZNF697 ZNF709 ZNF710 ZNF765 ZNF775 ZNF776 ZNF777 ZNF789 ZNF808 ZNF83 ZNF84 ZNF844 ZNHIT2 ZPBP2 ZRANB2 ZZEF1
